Paper: PMC11336649
Source: Rummagene, which extracts columns of genes from supplementary tables. Genes are given as human symbols even where the study used another organism, and not in the table's order.

Column: main.nxml--Genes
Genes (6): CD86, GAPDH, IL10, IL17A, IL6, MRC1
